Paper: PMC7789210
Source: Rummagene, which extracts columns of genes from supplementary tables. Genes are given as human symbols even where the study used another organism, and not in the table's order.

Column: bmjopen-2020-044497.nxml--Biomarker
Caption: peripheral blood samples of study participants. A list of representative biomarkers is shown in **table 1**  Representative examples of gene expression biomarkers selected from literatureIFI27CD177HLADPB1TGFBIDEFA4LY86BATFHK3
Genes (7): BATF CD177 DEFA4 HK3 IFI27 LY86 TGFBI
